Paper: PMC12599498
Gene lists read by software from the paper's tables and supplementary files (Rummagene). Names were converted to human gene symbols, whatever the organism studied; row order is not kept.

Column: KADI_A_2583542_SM9207.docx-2-mRNA
Genes (10): ADH4 CSF3 CYP1A2 DDX3Y KISS1R PGC RPS4Y1 SELE SEZ6 UTY
